Paper: PMC11452698
Gene lists read by software from the paper's tables and supplementary files (Rummagene). Names were converted to human gene symbols, whatever the organism studied; row order is not kept.

Column: 41598_2024_73466_MOESM2_ESM.xlsx-Table_S3-Table_S3_TWAS_gene_enrichment_analyses_in_blood
Genes (9): C4A, C4B, CYP21A2, EEFSEC, NEU1, NKX3-1, SNTA1, WBP1, ZBTB38

Column: 41598_2024_73466_MOESM2_ESM.xlsx-Table_S4-Table_S4_TWAS_gene_enrichment_analyses_in_prostate_tissue
Genes (5): C4A, GSTO1, LBX2, RNASEH2B, WDR11

Column: 41598_2024_73466_MOESM2_ESM.xlsx-Table_S5-Table_S5_Joint_conditional_analyses_results_in_blood
Genes (7): BTN3A2, C4A, EEFSEC, NKX3-1, SNTA1, WBP1, ZBTB38

Column: 41598_2024_73466_MOESM2_ESM.xlsx-Table_S6-Table_S6_Joint_conditional_analyses_results_in_prostate_tissue
Genes (5): BTN3A2, C4A, RNASEH2B, SLK, WDR11

Column: 41598_2024_73466_MOESM2_ESM.xlsx-Table_S8-Table_S8_SMR_results_of_BPH_prostate_tissue_SMR-significant_genes_shown_in_bold
Genes (1864): A3GALT2, A4GNT, AANAT, AASDH, ABCC6, ABCC8, ABCD3, ABHD11, ABHD4, ABO, ACAD9, ACCS, ACO2, ACOT1, ACOT2, ACOT4, ACP3, ACP6, ACSF3, ACSM1, ACSM6, ACTMAP, ACTN2, ACTR1B, ADA2, ADAD2, ADAM32, ADAMTS13, ADARB2, ADAT1, ADAT2, ADHFE1, ADORA2B, ADPRH, AFF3, AFG2B, AGA, AGAP4, AGAP6, AGER, AGK, AGXT, AHI1, AHNAK2, AKAP3, AKR1C2, ALDH16A1, ALDH7A1, ALDH8A1, ALDH9A1, ALG11, ALG12, AMDHD1, AMH, AMT, AMTN, ANAPC13, ANAPC4, ANGEL2, ANGPTL4, ANK1, ANKLE2, ANKRD18A, ANKRD36, ANKRD36B, ANKRD40, ANKRD54, ANKRD65, ANO5, ANXA11, ANXA5, AP3B2, AP3M2, AP3S2, AP4M1, AP5M1, APBA1, APIP, APOBEC3C, APOBEC3G, APOE, APOL4, APTX, ARFGAP3, ARFIP1, ARHGAP1, ARHGAP12, ARHGAP8, ARHGAP9, ARHGEF35, ARHGEF37, ARHGEF39, ARHGEF7, ARIH2, ARL14EP, ARL16, ARL17A, ARL17B, ARL6IP5, ARMC10, ARMC2, ARMH1, ARNT, ARPC5L, ARSA, ART5, AS3MT, ASAH2, ASAH2B, ASAP1, ASB4, ASCL5, ASNS, ASNSD1, ASPHD2, ATAD3B, ATAD3C, ATF5, ATG10, ATG14, ATIC, ATM, ATN1, ATOH7, ATP10B, ATP11B, ATP13A4, ATP1A4, ATP23, ATP2C2, ATP5IF1, ATP5MC2, ATP5MC3, ATP6V0E2, ATP6V1D, ATP6V1E2, ATP6V1G2, ATP7B, ATRAID, ATRIP, AXDND1, B3GNT3, B3GNT7, BAK1, BARD1, BBS2, BCAP29, BCL2L14, BCO2, BCR, BDH2, BEND6, BHMT2, BIN3, BIVM, BKGD, BLOC1S2, BLOC1S3, BLTP3A, BLVRA, BMPR1A, BNIP1, BOLA2, BORA, BORCS7, BORCS8, BPHL, BPI, BRD3OS, BRF1, BRICD5, BSND, BTBD16, BTBD2, BTN3A1, BTN3A2, BTNL3, BTNL8, C10orf88, C11orf87, C12orf43, C12orf75, C14orf39, C15orf40, C19orf44, C19orf53, C19orf81, C1GALT1, C1QL3, C1QL4, C1QTNF6, C1QTNF9, C1orf159, C1orf174, C1orf50, C1orf54, C20orf96, C2CD5, C3orf38, C4A, C6orf163, C8orf33, C9orf72, CA8, CABCOCO1, CABLES2, CACFD1, CACUL1, CALHM6, CALML6, CAMLG, CAND1, CANT1, CANX, CAPN8, CAPN9, CAPNS2, CAPRIN2, CAPS2, CAPZB, CARD19, CARS2, CASP7, CASP9, CAST, CATSPER2, CATSPERG, CBL, CBLN1, CBLN3, CBR1, CBR3, CBS, CBY1, CC2D1B, CCDC122, CCDC125, CCDC13, CCDC137, CCDC15, CCDC154, CCDC169, CCDC200, CCDC32, CCDC40, CCDC57, CCDC60, CCDC66, CCDC7, CCDC77, CCDC82, CCDC92, CCHCR1, CCN6, CCNT2, CCT8, CCZ1, CCZ1B, CD101, CD151, CD22, CD5, CD59, CD8B2, CDA, CDC16, CDC25A, CDC25B, CDC26, CDC7, CDCA3, CDH23, CDH4, CDK10, CDK11A, CDK3, CDK5RAP2, CDO1, CDRT15, CDRT4, CDX2, CEACAM19, CEBPZ, CENPP, CENPQ, CENPU, CENPV, CEP104, CEP19, CEP192, CEP290, CEP41, CEP44, CEP63, CEP72, CEP85, CERS4, CERS5, CFAP144, CFAP410, CFAP418, CFAP43, CFAP44, CFAP69, CFAP70, CFAP91, CFDP1, CFHR3, CGB8, CGGBP1, CHAF1A, CHFR, CHI3L1, CHKB, CHMP4C, CHMP6, CHODL, CHRAC1, CHRFAM7A, CHRNB1, CHRNE, CHST13, CHST3, CHURC1, CIAO1, CIAO3, CIB1, CIB2, CIMIP2A, CKAP2, CLBA1, CLCN7, CLDN15, CLDN16, CLEC12A, CLEC18A, CLEC18C, CLEC3A, CLHC1, CLN6, CLXN, CMC1, CNGA1, CNGA4, CNIH1, CNIH4, CNOT6L, CNOT7, CNPY3, CNTLN, CNTN6, COA6, COL26A1, COL4A2, COLEC11, COMMD2, COMMD4, COPG2, COQ5, COQ7, COX16, COX6B1, COX7A2L, CPLANE2, CPLX1, CPNE1, CPNE3, CPSF1, CPSF2, CPT1B, CPVL, CRELD1, CRELD2, CRHR2, CRIPTO, CRMP1, CRYBB2, CRYBB3, CRYZ, CSGALNACT1, CSGALNACT2, CST2, CTC1, CTSB, CTSH, CTSS, CTSW, CTU2, CUL7, CWF19L1, CYBRD1, CYP21A2, CYP2C8, CYP2D6, CYP2D7, CYP2J2, CYP4F11, CYP4F2, CYP4F8, CYP4V2, CYREN, CYSRT1, D2HGDH, DAGLB, DAP, DBF4B, DBNDD1, DBNL, DCAF10, DCAF4, DCAKD, DCHS2, DCP2, DCT, DCTD, DCTN5, DCUN1D4, DCXR, DDHD2, DDO, DDTL, DDX11, DDX25, DDX31, DDX55, DDX59, DDX6, DECR2, DEMA1, DENND11, DEPDC1, DFFB, DGCR2, DGCR6L, DGKQ, DHFR, DHODH, DHRS1, DHRS4L2, DHX16, DHX34, DHX36, DHX40, DHX58, DIPK1C, DIS3L, DISP2, DKKL1, DLG5, DMTN, DMWD, DNA2, DNAAF5, DNAH10, DNAH5, DNAH6, DNAH7, DNAH8, DNAI7, DNAJA1, DNAJC15, DNAJC18, DNAJC9, DNASE2B, DNLZ, DNMBP, DNTTIP1, DOCK6, DOK7, DOP1A, DPH1, DPP3, DPY19L2, DPYSL4, DRAM2, DRC11, DRC3, DRC4, DRC8, DRC9, DRD4, DRG2, DRICH1, DROSHA, DSCC1, DSG3, DUS3L, DXO, DYNC2I1, DYNLT5, DZIP1L, EAF2, EBPL, ECHDC3, ECI1, ECRG4, EEF1AKMT2, EEF1AKMT3, EEF2KMT, EFCAB13, EFCAB6, EFHB, EFHD1, EHHADH, EIF2A, EIF2AK2, EIF2B2, EIF3B, EIF5A, ELAC2, ELOVL2, ELP1, ELP3, EMC1, EMC9, EML3, EML4, EMP2, ENGASE, ENOSF1, ENTPD6, EPB41L4A, EPG5, EPHB1, EPHX2, EPO, EPS15, ERAP1, ERAP2, ERCC3, ERCC6, ERMAP, ERV3-1, ERVK3-1, ERVV-1, ESPNL, ESS2, ETAA1, ETFDH, ETV4, ETV7, EVA1B, EVL, EXOC2, EXOC3, EXOC4, EXOSC6, F2R, F7, FAAP20, FAHD1, FAM110D, FAM149A, FAM170A, FAM174C, FAM178B, FAM194C, FAM20B, FAM221A, FAM221B, FAM227A, FAM228A, FAM228B, FAM241A, FAM47E, FAM90A20, FANCA, FARP2, FASTKD1, FBF1, FBLL1, FBXO17, FBXO22, FBXO27, FBXW8, FCGR2C, FEM1A, FFAR1, FHIP1B, FHOD1, FIGLA, FIGN, FIGNL1, FIRRM, FIS1, FKBP2, FKRP, FLACC1, FLCN, FLG, FLOT1, FLYWCH1, FMC1-LUC7L2, FMO4, FN3KRP, FOLR3, FOXD4, FOXN2, FOXRED1, FOXRED2, FPGT, FRA10AC1, FRRS1L, FSTL4, FTCD, FTCDNL1, FTSJ3, G6PC2, GAA, GABRA5, GABRR2, GAD1, GAL3ST2, GALNT3, GARIN1A, GATAD1, GATC, GATD3, GBP3, GBP7, GCC2, GCDH, GDI2, GEMIN7, GEN1, GET1, GFM1, GGA1, GGACT, GGCX, GGH, GIGYF1, GIMAP2, GJB5, GLDC, GLE1, GLIPR1L2, GLO1, GMPPB, GNA15, GNB3, GNG10, GNLY, GNPDA2, GOLGA6L4, GOLGA6L9, GOLGA8M, GOLGA8N, GOLGA8O, GORAB, GPC1, GPLD1, GPNMB, GPR108, GPR132, GPR156, GPR17, GPR180, GPR27, GPR35, GPR63, GPX4, GPX7, GRHPR, GRID1, GRIN2C, GRIN3B, GRIP2, GRK4, GRM7, GRP, GRTP1, GRWD1, GSDMA, GSDMD, GSTM3, GSTM4, GSTM5, GSTO2, GSTT2, GSTT2B, GTF2A1L, GTF2H1, GTF2H2, GTF2H5, GTF2IRD2, GTPBP10, GTSF1, GUF1, GXYLT2, H3-3A, H6PD, HAAO, HAGH, HAGHL, HAUS1, HAUS4, HBS1L, HBZ, HCAR3, HDAC10, HDDC2, HDGFL2, HEATR3, HEATR6, HELB, HEPHL1, HFE, HFM1, HGFAC, HIBCH, HKDC1, HLA-A, HLA-C, HLA-DMA, HLA-DOB, HLA-DQA1, HLA-DQA2, HLA-DQB1, HLA-DQB2, HLA-DRB1, HLA-DRB5, HLA-G, HMBS, HMOX2, HORMAD1, HRAS, HRNR, HSD17B1, HSD17B12, HSD17B14, HSD3B7, HSPB3, HSPG2, HYAL3, ICA1, IFI16, IFI27L2, IFIT5, IFITM2, IFITM5, IFRD1, IFT27, IFT38, IFT74, IFT88, IGHMBP2, IGSF9B, IHO1, IKBIP, IL11RA, IL17RA, IL1R1, IL32, IL4, IMMT, INCENP, ING5, INO80E, INPP5B, INPP5E, INTS1, INVS, IQCB1, IQCE, IQCN, IQGAP1, IQSEC3, IRAK1BP1, IRX4, ISLR2, ITGB3BP, ITIH2, ITIH4, ITPA, ITPR3, ITPRIPL1, IVD, IZUMO1, JAKMIP3, JMJD7, KANSL1, KANSL2, KAT8, KATNAL2, KCNAB1, KCNK17, KDELR3, KHK, KHNYN, KIAA0753, KIAA0930, KIAA1586, KIF25, KIF3A, KIF6, KIFC1, KIFC2, KIN, KLF13, KLHDC4, KLHDC7A, KLHL36, KLHL5, KLKB1, KLRC2, KLRC4, KNOP1, KNSTRN, KRI1, KRR1, KRT32, KYAT3, L1TD1, L3HYPDH, L3MBTL3, LANCL1, LARS1, LASP1NB, LCA5L, LCN15, LCN8, LDHB, LDHC, LDLRAP1, LEKR1, LEPROTL1, LGALS7, LGALS8, LGALS9B, LGI2, LGSN, LHCGR, LIAT1, LIG1, LIMD1, LIME1, LIN52, LINGO4, LIPT1, LMF1, LONP1, LONP2, LPIN1, LRGUK, LRIT3, LRMDA, LRPAP1, LRPPRC, LRRC15, LRRC19, LRRC20, LRRC23, LRRC27, LRRC37A, LRRC37A2, LRRC46, LRRC57, LRRC61, LRRCC1, LRRIQ3, LRRK2, LSG1, LSM7, LTBR, LY6D, LY6G5B, LY6G5C, LY75, LYNX1, LYRM2, LYRM4, LYRM9, LYSMD4, LYZ, LZTR1, MADCAM1, MAEA, MAEL, MAG, MAGI2, MALRD1, MAN1B1, MAN2C1, MAP1B, MAP1LC3A, MAP2K5, MAP3K10, MAP3K11, MAP3K2, MAP3K3, MAPDA, MAPK12, MAPKAPK5, MARK3, MARVELD1, MASTL, MATN3, MAVS, MBLAC1, MCC, MCM3AP, MCM7, MCM8, MCOLN2, MDGA1, MED15, MED24, MED28, MERTK, METTL16, METTL18, METTL26, METTL27, METTL2B, MFN1, MGME1, MGMT, MGRN1, MGST3, MICA, MICB, MIF, MIF4GD, MINDY4, MIPEP, MIS12, MLKL, MLPH, MLST8, MLXIPL, MMP24OS, MMP25, MMP7, MOGAT2, MOGS, MON1B, MORN1, MORN4, MPP7, MPPE1, MRE11, MRI1, MRM2, MROH6, MROH8, MRPL14, MRPL18, MRPL20, MRPL21, MRPL23, MRPL30, MRPL34, MRPL35, MRPL39, MRPL41, MRPL42, MRPL54, MRPS10, MRPS7, MRPS9, MRS2, MS4A14, MSH2, MSH3, MSH4, MSL1, MT1E, MTERF4, MTFR1L, MTG1, MTG2, MTHFD1, MTHFS, MTHFSD, MTIF3, MTRES1, MTRF1L, MTX2, MUC12, MUC20, MUL1, MVB12A, MX1, MXD3, MXRA7, MYCBPAP, MYCL, MYL4, MYL9, MYLK4, MYO15A, MYO18A, MYO5C, MYRFL, MZT2A, NAA38, NAALAD2, NADSYN1, NAGA, NAGLU, NAGS, NAP1L5, NAPG, NAPRT, NARF, NARS2, NAT8, NAXE, NBPF3, NCKIPSD, NCLN, NDRG3, NDUFA10, NDUFA11, NDUFA3, NDUFA6, NDUFAF1, NDUFAF8, NDUFS5, NDUFV1, NDUFV3, NEK1, NEK5, NEK6, NELFCD, NEMP1, NFASC, NFXL1, NICN1, NINL, NIPSNAP1, NIPSNAP3A, NLRC3, NLRP2, NMB, NME1, NME1-NME2, NME4, NME5, NME6, NME7, NMNAT3, NMRAL1, NMRK1, NMT1, NMUR1, NOB1, NOC2L, NOC3L, NOC4L, NOL6, NOMO3, NOS2, NOSTRIN, NOTCH4, NOXA1, NOXRED1, NPC1, NPHP3, NPHP4, NPIPA1, NPIPA5, NPIPB9, NPLOC4, NPRL3, NQO2, NRG4, NRXN2, NSA2, NSFL1C, NSUN2, NSUN6, NSUN7, NT5C3B, NTAQ1, NTPCR, NTS, NUDCD3, NUDT12, NUDT13, NUDT2, NUP107, NUP210L, NUP42, NUP54, NUP85, NUTM2A, NUTM2B, NUTM2D, NUTM2E, NXN, OAF, OCEL1, OCLN, ODAD1, ODF2L, OGDHL, OGFOD3, OGFR, OMA1, OPN1SW, OPRL1, OR10H1, OR13A1, OR2B8, OR52N4, OR5K2, OR7D2, ORM1, ORM2, ORMDL1, OSBPL6, OSGEP, OSGIN1, OTOF, OTUD3, OVCH2, OVGP1, P2RX2, P2RX4, P2RY11, P2RY12, PAAF1, PABPC4, PACRG, PACS1, PACSIN3, PALM3, PAM16, PARD6B, PARP10, PARP14, PARP2, PAX3, PAX8, PCBP3, PCDHB11, PCGF3, PCM1, PCMTD2, PCNX1, PCP2, PCSK2, PCYOX1L, PDCD1LG2, PDCD2, PDCD5, PDE11A, PDHX, PDK2, PEBP4, PEX1, PEX11A, PEX6, PEX7, PFN4, PGAM1, PGAP3, PGGHG, PGGT1B, PGLYRP4, PGPEP1, PGPEP1L, PHLDB3, PHLPP2, PHOSPHO2, PHYHD1, PI4K2B, PI4KA, PIANP, PIDD1, PIGN, PIGP, PIGZ, PIK3R4, PILRA, PILRB, PINLYP, PITRM1, PIWIL2, PKD1L1, PKDREJ, PLA2G2A, PLA2G4B, PLAAT3, PLAC8, PLAC9, PLEC, PLEKHA8, PLEKHB1, PLEKHG3, PLEKHH2, PLEKHN1, PLGLB1, PLOD2, PLPP2, PLSCR1, PM20D1, PMS2, PNLDC1, PNMA8A, PNP, POC5, POFUT3, POGLUT1, POGLUT3, POGZ, POLA2, POLI, POLM, POLR1A, POLR1B, POLR1D, POLR2D, POLR2E, POLR2J2, POM121, POMT1, POMZP3, PON1, PON3, POU5F1, PPA1, PPA2, PPCDC, PPDPF, PPFIA1, PPIE, PPIL2, PPIL3, PPM1N, PPP1CB, PPP1R14A, PPP1R21, PPP2R1B, PPWD1, PRAC2, PRELID3A, PREX1, PRH1, PRIM2, PRKD3, PRMT2, PRMT7, PROCA1, PROSER3, PROZ, PRPF4, PRPSAP1, PRPSAP2, PRR12, PRR4, PRSS16, PSCA, PSD4, PSG4, PSMD13, PSMG1, PSMG4, PSORS1C1, PSORS1C2, PSPH, PTGR2, PTPA, PTPN12, PTPN18, PTPN5, PTPRN2, PTRH1, PWP2, PYGB, PYROXD1, PYROXD2, QRICH2, QRSL1, QTGAL, RAB29, RABL2A, RABL2B, RAD17, RAD52, RAD9A, RADIL, RALGAPA1, RAPGEF3, RASA3, RASGRP3, RBCK1, RBL2, RBM19, RBM23, RBM44, RBM6, RCCD1, RCVRN, RDH13, RDH5, RFC4, RFT1, RGMB, RGPD8, RGS11, RGS14, RGS17, RGS19, RGS22, RHCE, RHD, RHOD, RHOT1, RIBC2, RIF1, RIOK1, RIPK1, RITA1, RMDN1, RMI2, RMP64, RNASEH2B, RNASEH2C, RND2, RNF130, RNF166, RNF207, RNF213, ROGDI, ROPN1B, RP9, RPA2, RPAP1, RPH3AL, RPL12, RPL13, RPL28, RPL36AL, RPL8, RPL9, RPLP2, RPS13, RPS18, RPS23, RPS24, RPS26, RPS28, RPS9, RRP15, RRP7A, RSPH1, RSPH3, RSPO4, RTCA, RTP4, RUFY1, RWDD3, S100A1, S1PR5, SACK1C, SALL4, SAMD13, SAMD9L, SAP25, SAR1A, SARDH, SARS2, SASS6, SAXO2, SCAMP5, SCAPER, SCGN, SCO2, SCRN3, SCUBE2, SDCCAG8, SDHC, SDSL, SEC14L4, SEC14L6, SEC31B, SELENOW, SEMA4A, SERF1A, SERHL2, SERPINB11, SETD4, SETD9, SETX, SF3A3, SF3B2, SFI1, SFT2D1, SFTPD, SFXN4, SGCA, SH2B1, SH3YL1, SHC2, SHLD1, SHMT1, SHPK, SI, SIGLEC11, SIGLEC12, SIGLEC14, SIGLEC16, SIPA1L3, SIRAL2, SIRPB1, SKIC2, SKIC3, SKOR1, SLC13A4, SLC16A4, SLC22A16, SLC22A31, SLC23A1, SLC23A3, SLC25A23, SLC25A27, SLC25A34, SLC25A39, SLC25A41, SLC25A44, SLC25A51, SLC26A1, SLC27A2, SLC28A2, SLC2A11, SLC2A5, SLC2A8, SLC30A9, SLC35A1, SLC35E2B, SLC36A1, SLC37A3, SLC38A10, SLC41A3, SLC44A5, SLC4A5, SLC5A11, SLC5A9, SLC60A2, SLC66A1, SLC67A1, SLC68A1, SLC6A3, SLC7A9, SLC9A3, SLFN12, SLFN5, SLURP1, SMARCE1, SMC2, SMDT1, SMG9, SMIM12, SMIM19, SMIM20, SMIM35, SMIM8, SMTNL1, SMURF2, SMYD4, SNAPC4, SNX11, SNX16, SNX19, SNX27, SNX29, SNX31, SNX32, SOHLH2, SOS2, SOX5, SPAAR, SPATA1, SPATA20, SPATA32, SPATA6L, SPATA7, SPATC1L, SPC25, SPDL1, SPG21, SPHK2, SPINK2, SPINK8, SPIRE2, SPMAP2L, SPMIP8, SPOCD1, SPPL2B, SPSB2, SPTBN5, SPTLC3, SRA1, SRD5A3, SRGAP1, SRGAP2C, SRMS, SRP14, SRR, SSC5D, ST7L, STAB2, STAP2, STEAP1, STK33, STMP1, STON1-GTF2A1L, STOX1, STPG3, STRC, STX1B, STX2, STYXL1, SULT1A1, SULT1A2, SULT1C2, SULT1C3, SUMF1, SUOX, SUPT5H, SURF1, SURF6, SUSD2, SVIP, SYCE1L, SYCE3, SYN2, SYT3, TACR2, TAF1B, TAF1C, TAMM41, TAP2, TAPBPL, TAS2R14, TAS2R20, TAS2R4, TAS2R43, TATDN3, TBC1D4, TBC1D7, TBC1D9B, TBKBP1, TBX1, TBX6, TCEANC2, TCERG1L, TCF19, TCF25, TCFL5, TCIM, TCN2, TCP10L, TCP11, TCTN2, TDRD5, TDRD6, TDRD9, TDRKH, TEKT5, TEKTIP1, TELO2, TEN1, TFIP11, THAP5, THBS3, THEM4, THNSL2, THOC3, THOC5, TIMM10, TIMM23B, TIMM44, TIPIN, TJAP1, TK2, TLCD3A, TLE6, TM7SF3, TMBIM4, TMCO6, TMED3, TMEM106A, TMEM116, TMEM129, TMEM132B, TMEM132D, TMEM144, TMEM183A, TMEM204, TMEM220, TMEM225B, TMEM230, TMEM231, TMEM232, TMEM245, TMEM26, TMEM266, TMEM50B, TMEM74B, TMEM80, TMEM86B, TMEM9, TMEM91, TMEM98, TMPRSS2, TMTC4, TNKS2, TNN, TNNI3K, TOGARAM2, TOMM7, TPCN2, TPGS2, TPRA1, TPSB2, TPSD1, TPSG1, TRAP1, TRAPPC12, TRAPPC4, TRDMT1, TREH, TREX1, TRIB3, TRIM4, TRIM50, TRIM65, TRIM66, TRIM69, TRIOBP, TRIP6, TRIT1, TRMO, TRMT44, TRPV2, TRPV5, TSC1, TSEN54, TSGA10, TSNARE1, TSPAN10, TSPAN17, TSPYL5, TSSC4, TTC12, TTC3, TTC32, TTC34, TTC38, TTC39B, TTC4, TTI1, TTLL11, TTLL12, TUFM, TULP1, TUSC1, TUT4, TVP23B, TXN, TXNDC15, TXNDC5, TXNL4A, TYW1, U2AF1L4, UBA52, UBAC1, UBASH3A, UBE2I, UBE2Q2, UBR4, UBXN6, UFSP1, UFSP2, UGGT1, UGGT2, ULBP1, ULK4, UNC119B, UNC50, UPF3A, UPK1A, UPK3A, UPK3B, UPK3BL1, USP36, USP40, USP6, UVSSA, VAMP1, VAMP3, VAPB, VARS2, VCPKMT, VEZT, VMO1, VN1R1, VPS11, VPS13A, VPS28, VPS53, VPS8, VPS9D1, VSIG8, VSTM5, VWDE, VXN, WARS2, WASHC2C, WASHC3, WDR11, WDR18, WDR27, WDR41, WDR45B, WDR73, WDR75, WDR90, WDR97, WDSUB1, WFDC10B, WFDC3, WFIKKN1, WHR1, WRAP73, WRN, WTAP, XCL2, XKR9, XRCC2, XRCC3, XRRA1, XXYLT1, YBEY, YEATS4, YJEFN3, YPEL3, YTHDC2, YWHAZ, ZBTB32, ZBTB40, ZBTB49, ZC3H3, ZDHHC21, ZDHHC4, ZDHHC7, ZFAND2A, ZFHX2, ZFP1, ZFP57, ZFP69, ZFYVE19, ZFYVE28, ZG16B, ZGLP1, ZGRF1, ZNF100, ZNF107, ZNF112, ZNF124, ZNF132, ZNF155, ZNF160, ZNF175, ZNF177, ZNF181, ZNF202, ZNF208, ZNF211, ZNF217, ZNF223, ZNF23, ZNF232, ZNF239, ZNF253, ZNF254, ZNF257, ZNF260, ZNF266, ZNF285, ZNF30, ZNF302, ZNF304, ZNF320, ZNF322, ZNF333, ZNF337, ZNF34, ZNF384, ZNF391, ZNF396, ZNF404, ZNF415, ZNF417, ZNF425, ZNF429, ZNF43, ZNF431, ZNF436, ZNF454, ZNF493, ZNF496, ZNF500, ZNF501, ZNF502, ZNF514, ZNF517, ZNF519, ZNF525, ZNF528, ZNF534, ZNF544, ZNF550, ZNF552, ZNF559, ZNF561, ZNF575, ZNF584, ZNF587, ZNF587B, ZNF589, ZNF597, ZNF600, ZNF605, ZNF623, ZNF660, ZNF665, ZNF667, ZNF669, ZNF677, ZNF682, ZNF713, ZNF717, ZNF718, ZNF736, ZNF738, ZNF749, ZNF77, ZNF772, ZNF773, ZNF778, ZNF780A, ZNF786, ZNF79, ZNF814, ZNF83, ZNF85, ZNF880, ZNF93, ZNF98, ZNG1A, ZNG1B, ZNHIT6, ZP3, ZSCAN1, ZSCAN21, ZSCAN23, ZSCAN29, ZSWIM7, ZXDC

Column: 41598_2024_73466_MOESM2_ESM.xlsx-Table_S9-Table_S9_FOCUS_results_in_blood_Posterior_Inclusion_Probability_0_8
Genes (5): BTN3A2, FAM53A, NEU1, NKX3-1, STN1

Column: 41598_2024_73466_MOESM2_ESM.xlsx-Table_S17-Table_S17_Druggable_genes_associated_with_BPH_FDR_0_05
Genes (30): ADRM1, AGER, ATM, BTN3A2, BTRC, C4A, CCNA2, CCNE1, CDC14B, CRIM1, CYP21A2, DAB2, ETS2, GSTO2, HLA-DQB1, HLA-E, INO80B, LBX2, MNAT1, MOGS, PARG, PIP4K2A, PTGES3, PTPN13, RFPL2, RNF167, RWDD3, SLC25A37, SRSF3, WBP1

Column: 41598_2024_73466_MOESM2_ESM.xlsx-Table_S18-Table_S18_PheWAS_results_of_druggable_genes_associated_with_BPH_P_0_000035; 41598_2024_73466_MOESM2_ESM.xlsx-Table_S18-Unnamed_7
Genes (25): AGER, BTRC, C4A, CCNA2, CCNE1, CRIM1, CYP21A2, DAB2, ETS2, GSTO2, HLA-E, INO80B, LBX2, MOGS, PARG, PIP4K2A, PTGES3, PTPN13, RFPL2, RNF167, RWDD3, SLC25A37, SRSF3, TRIM10, WBP1
